Gene lists read by software from the paper's tables and supplementary files (Rummagene). Names were converted to human gene symbols, whatever the organism studied; row order is not kept.

Genes (6): PECAM1 ITGB2 PLAUR ITGA11 SELP TRIM21
Column: 784_2023_5442_MOESM1_ESM.docx-2-Protein
Caption: extension assay. A detailed description of this method can be found in previous studies [**1**]  (DOCX 81 kb)

Genes (5): TRAF2 IRAK1 RIGI TRIM21 BTN3A2
Column: 784_2023_5442_MOESM1_ESM.docx-3-Protein
Caption: extension assay. A detailed description of this method can be found in previous studies [**1**]  (DOCX 81 kb)

Paper: PMC10756891
